Gene lists read by software from the paper's tables and supplementary files (Rummagene). Names were converted to human gene symbols, whatever the organism studied; row order is not kept.

Genes (9): CDH2, EZH2, MMP3, PLEK2, RHOC, SERPINE1, SNAI2, VIM, ZEB2
Column: v1.xml-Table_1-Transcripts_down-regulated_by_miR-138_treatment_qRT-PCR

Paper: PMC3331719
